Paper: PMC7821906
Gene lists read by software from the paper's tables and supplementary files (Rummagene). Names were converted to human gene symbols, whatever the organism studied; row order is not kept.

Column: abb7242_Table_S1.xlsx-Proteins-Unnamed_19
Caption: Table S1
Genes (73): AAAS, ADPGK, AKAP9, ANP32A, ANP32B, ANP32E, ARL3, ASAP1, AVEN, BCAS2, BUD31, CCDC88B, CCP110, CDK2, CEP290, CKAP5, CNOT10, CNTRL, CNTROB, CRIP1, CRMP1, DCTN1, DCTN2, DHRS1, DOCK8, DVL3, DYNC1H1, DYNC1LI1, ERCC6L, FKBP11, GAPDHS, GATD3, GNAI1, GNAI3, HAUS1, HGF, HMMR, INPP4B, KIF2A, KIFC1, LMF2, LTB, MAP7D3, MAPKAPK2, MZT2A, MZT2B, NIN, NUDT17, PAFAH1B1, PCM1, PCNT, PPP2R1B, PSMB4, RAB22A, RAPGEF6, RIC8B, RPRD1B, RUVBL2, SLAIN2, SMAD4, SNAP91, SYNJ1, TACC3, TCHP, TRIM38, TTI2, TUBGCP2, TUBGCP4, TXLNA, UBA3, UBR4, UGP2, WDR37

Column: abb7242_Table_S1.xlsx-Proteins-Unnamed_20
Caption: Table S1
Genes (103): AAAS, ADPGK, AKAP9, AKNA, ANP32A, ANP32B, ANP32E, ARL3, ASAP1, AVEN, BCAS2, BUD31, CCDC88B, CCP110, CDK2, CEP164, CEP170, CEP250, CEP290, CKAP5, CNOT10, CNTRL, CNTROB, CPA4, CRIP1, CRMP1, CTNNBL1, DCTN1, DCTN2, DCTN4, DENND1C, DHRS1, DOCK8, DVL3, DYNC1H1, DYNC1LI1, DYNC1LI2, ELP6, EMC6, ERCC6L, FKBP11, GAPDHS, GATD3, GNAI1, GNAI3, GTSE1, HAUS1, HAUS7, HGF, HMMR, IL1RN, INPP4B, KIF2A, KIF2C, KIFC1, LMF2, LONRF1, LRRC7, LTB, MAP7D3, MAPKAPK2, MED20, MFAP1, MTMR1, MZT2A, MZT2B, NDC80, NEDD1, NIN, NUDT17, NUP107, OAS2, PAFAH1B1, PCM1, PCNT, PLEKHG6, PPP2R1B, PSMB4, RAB22A, RAPGEF2, RAPGEF6, RIC8B, RPRD1B, RUVBL2, SKA3, SLAIN2, SMAD4, SNAP91, SYNJ1, TACC3, TCHP, TRIM38, TTI2, TUBGCP2, TUBGCP4, TXLNA, UBA3, UBR4, UGP2, VCPIP1, VPS25, WDR37, WDR83

Column: abb7242_Table_S1.xlsx-Proteins-Unnamed_21
Caption: Table S1
Genes (38): ATP11B, CEP55, CHD3, CYLD, DDHD2, FLII, G6PD, GAS6, HAUS6, HOOK3, ITGB1BP1, KCTD1, KEAP1, KIF5B, LAS1L, LYST, MAP3K11, MAPRE1, MICALL1, MPP1, MYO5A, NEK6, NHERF1, NLRC3, NUDT21, OCRL, PLA2G6, PLEKHA4, PRKCQ, PXK, RAB11A, RAB11B, RBM39, SCN4A, SPAG9, TACC3, TAP1, TLN1

Column: abb7242_Table_S1.xlsx-Proteins-Unnamed_23
Caption: Table S1
Genes (75): ACTR10, ACTR1A, ACTR1B, ADSL, AKAP9, AKNA, ALDOC, CCDC102A, CCDC61, CCNB2, CEP120, CEP135, CEP164, CEP170, CEP250, CEP290, CEP295, CEP55, CEP78, CETN2, CKAP2, CKAP5, CLASP1, CLIP1, CNTROB, CSNK1A1, CSNK1A1L, CSNK1D, DCTN1, DCTN2, DCTN3, DCTN4, DCTN5, DCTN6, DYNC1H1, DYNC1I2, DYNC1LI1, DYNC1LI2, DYNLL1, DYNLL2, DYNLRB1, EDC4, FBXW11, FGFR1OP2, GOLGA3, GSK3B, KIF2A, MAP7D3, MAPRE1, MIB1, NDE1, NEDD1, NIN, NPHP4, PAFAH1B1, PCM1, PCNT, PDE4DIP, PLK1, POC1B, PPP2R1B, PRKACA, PRKACB, PRKAR2A, RAP1GAP2, SCLT1, SLAIN2, TCHP, TRAF5, TTK, TUBG1, TUBGCP2, TUBGCP3, TUBGCP4, TUBGCP6
